Paper: PMC12033246
Gene lists read by software from the paper's tables and supplementary files (Rummagene). Names were converted to human gene symbols, whatever the organism studied; row order is not kept.

Column: 41598_2025_93890_MOESM1_ESM.xlsx-Table2-gene_name
Genes (58): KIAA1217 CARD10 ISM1 AUTS2 ADAMTS6 SEMA3A PAPLN POPDC3 FRY WFDC10B KLHL3 ZBED6 CCND2 SLC47A1 FABP3 RIMS2 COL13A1 EP300 CDO1 PATJ PIEZO2 ARHGAP20 NRXN3 SLC25A27 ARNT2 FAM110B C7 SHISA6 G0S2 ALOX5AP FAT3 SLC16A6 DAPL1 MEST SEMA5A MRPS12 CEP83 LUZP1 RECK GPX7 PLA2G4A AMPD3 AJUBA VWC2 LTBP2 PRB4 SHCBP1 AKR1C1 WIF1 IGFBP3 MEGF10 IRS1 PTCH1 C1D CACNA2D1 PTPRD ZNF431 INSR

Column: 41598_2025_93890_MOESM1_ESM.xlsx-Table6-ALOX5
Genes (147): NDP ADRB2 GABPA SLC33A1 PDE3A NPSR1 IER5 E2F1 SPNS2 GABRA2 SLC22A1 CCN2 ACOT4 ARC ABHD12B ALOX15 SLC2A14 SLC2A7 DPP4 CDKN1A SLC16A6 PARP1 NOS3 SLC22A24 BID SLC22A10 SLC22A7 SLC2A2 SLC2A1 CCND1 SLC22A25 SPNS1 NOS2 RELA BAAT SLC16A1 RASGRF1 SLC22A11 TYR ALOX5 KHDRBS1 GABRA1 MMP1 KEAP1 CTNNB1 ACOT1 TNF SQSTM1 ABHD17C SLC17A3 BAX ABHD13 TFAM BCL2L1 ADORA2A LHB PDE4B SLC6A2 SLC16A9 CASP3 SP1 PRSS1 ACOT2 ADORA1 ADORA3 MMP9 CASP9 NUP62 MMP2 GRIA2 CRLF1 PIM1 DBT ESR1 SV2B SLC16A8 IL6 TPO DCTN4 DRD2 GPX4 JUN ABHD12 TDP1 MEF2A SLC22A12 NPS PTGS1 MFSD1 MT3 SLC22A6 SLC22A9 SLC22A2 EGR1 INS ACOT6 FOS ADIPOQ NEK11 SLC33A2 PGD BCL2L11 ABHD17A MCL1 HAL FSHB SLC2A5 MAPK3 HMOX1 POLD1 CYP1A2 SLC16A10 SLC22A23 CDK1 KCNJ11 PTGS2 ZFHX3 MEF2D MIF ATM SLC16A11 NFE2L2 RUNX1T1 MAPK8 ACHE ABHD17B GTF2H1 G6PD SLC16A12 SLC2A3 TP53 TNFSF10 SLC16A5 SLC2A11 SLC2A4 CA2 SV2C MPO CHRNA4 DPEP1 CDK2 AR MAPK1 SPNS3 SLC2A9 SLC22A8 ITGB3
